Source: Rummagene, which extracts columns of genes from supplementary tables. Genes are given as human symbols even where the study used another organism, and not in the table's order.

Genes (31): CD24 SELL CD38 FOXP3 VSIR B3GAT1 CCR5 ICOS CXCR3 TOX IL3RA CXCR5 CCR7 KLRB1 CD4 PTPRC HNF1A CTLA4 FAS CD27 NCAM1 CD44 THBD CD8A CD14 CD19 CCR6 TBX21 IL7R CD28 CD69
Column: 13045_2021_1222_MOESM1_ESM.docx-1-Cytek_Flow_Cytometry_Panel
Caption: This study included samples from all patients enrolled in NCT043**1**  Additional file 1. Supplemental Materials, including list of investigators and affiliations; supplementary figures S1 and S2, and supplementary tables S1, S2, S5 and S6

Paper: PMC8744064
